Paper: PMC6250826
Gene lists read by software from the paper's tables and supplementary files (Rummagene). Names were converted to human gene symbols, whatever the organism studied; row order is not kept.

Column: Data_Sheet_1.DOCX-0-Region
Caption: from section Peltidea used in Miadlikowska et al. (2018) were also included. Supplementary Table **S1**  Click here for additional data file
Genes (6): ALB ENAH SEA ARC ELANE RUSF1
